Paper: PMC12232056
Gene lists read by software from the paper's tables and supplementary files (Rummagene). Names were converted to human gene symbols, whatever the organism studied; row order is not kept.

Column: 40104_2025_Article_1220.nxml-Table_2-Namea
Genes (11): CYP1B1, NQO1, UGT1A1, IL22, CYP1A2, TPH2, HSP90B1, TDO2, ARNT, CYP1A1, TPH1
